Paper: PMC12510645
Source: Rummagene, which extracts columns of genes from supplementary tables. Genes are given as human symbols even where the study used another organism, and not in the table's order.

Column: ppat.1013563.s012.xlsx-Table1-SPP1
Genes (392): ACOD1 ADAM8 ADAMTS12 ADAMTS2 ADAMTS4 ADORA2B AEBP1 ALAS1 ALDOA ALOX5AP AMPD3 ANGPTL4 ANPEP ANXA1 AQP1 AQP3 ARG1 ARG2 ASPRV1 ASS1 ATF3 ATF5 ATP1A1 B3GNT3 B4GALT5 BASP1 BCO1 BGN BHLHE40 BMP1 BMPER BNIP3 BST1 C1QTNF5 C3AR1 C5AR1 CALD1 CAPG CCDC9B CCL2 CCL20 CCL3 CCL4 CCL7 CCR1 CCRL2 CD14 CD177 CD274 CD300LF CD33 CD44 CD9 CDC42EP2 CDCP1 CDKN1A CEACAM1 CEBPB CEBPD CFB CFH CH25H CLDN4 CLEC4D CLEC4E CLEC5A CLEC7A CLU COL15A1 COL1A1 COL1A2 COL5A1 COL5A2 COL5A3 COL6A1 COL6A2 COL6A3 CP CREB3L1 CRHR1 CRISPLD2 CSF1 CSF2 CSF3 CSF3R CSTB CTSB CTSL CXCL1 CXCL10 CXCL12 CXCL17 CXCL2 CXCL3 CXCL5 CXCR2 CYP7B1 DAB2 DCN DDIT4 DGAT1 DGAT2 DMKN DUSP1 ECM1 EDN1 EGFR EGLN3 EHD1 EHF EMILIN1 EMILIN2 EMP1 ENG ENO1 ERO1A ETS2 F10 F13A1 F3 F7 FABP5 FAM20C FBLIM1 FBLN2 FBN1 FBXL5 FCGR2B FMOD FN1 FNDC3B FNDC4 FOSL1 FOSL2 FOXQ1 FPR1 FST FSTL1 FUT2 GADD45A GAPDH GCH1 GCLC GCNT2 GDA GDF15 GJA1 GK GLA GLRX GNAL GPAT3 GPNMB GPR84 GPX2 GPX3 GREM1 GRINA GSR GSTO1 GTF2H4 H6PD HAS1 HBEGF HCAR2 HDC HIC1 HILPDA HK2 HMOX1 HP HSPA1A HSPG2 HTRA3 ID1 IER3 IER5L IFIT1 IFITM1 IFITM2 IFITM3 IGFBP4 IGFBP5 IL17A IL1A IL1B IL1R2 IL1RAP IL1RN IL36G IL4I1 IL6 INAVA INF2 INHBA INHBB IRAK3 ISG15 ITGA2 ITGA5 ITGA7 ITGAM ITGAV ITGB4 JUN JUNB KDELR3 LBP LCN2 LDHA LGALS3 LHFPL2 LINC02210-CRHR1 LIPG LITAF LOX LOXL2 LRG1 LRP1 LTF MAPK13 MARCKSL1 MAT1A MEFV METRNL MMP10 MMP12 MMP13 MMP14 MMP3 MMP8 MMP9 MRPL20 MS4A4A MSR1 MUC4 MXD1 MXI1 MXRA7 MYO7A NDRG1 NFIL3 NFKBIA NIBAN2 NLRP12 NLRP3 NOCT NOS2 NUCB2 NUPR1 OLFML2B OLR1 ORM1 ORM2 OSM OSMR P2RY2 P4HA1 P4HA2 PCDHGA10 PCOLCE PDCD1 PDCD11 PDGFA PDLIM7 PDPN PFKL PGAM1 PGD PGK1 PGLYRP1 PHLDA1 PIGR PILRA PIM1 PKM PLA1A PLA2G7 PLAT PLAU PLAUR PLEK PLET1 PLIN2 PLK3 PODN PPP1R3B PRDX5 PRDX6 PROCR PTAFR PTGES PTGIR PTGR1 PTGS2 PTPN1 PTPN12 PTPRN PXDN PYGL RAB20 RASSF10 RCN3 RDH10 RGS16 RGS5 RHOB RND1 RNF149 RSAD2 RSRP1 S100A11 S100A6 S100A8 S100A9 SAA1 SBNO2 SCART1 SDC1 SDC4 SELP SERPINE1 SERPINE2 SERPINF1 SERPING1 SERPINH1 SFN SGMS2 SH2B2 SLC15A3 SLC16A1 SLC16A3 SLC26A4 SLC28A2 SLC2A1 SLC31A1 SLC39A14 SLC39A4 SLC3A2 SLC6A8 SLC7A11 SLCO2A1 SMIM3 SMOX SMPDL3B SNAI1 SNX18 SOCS3 SOD2 SPARC SPHK1 SPINK5 SPINT1 SPRR2B SRGN SRXN1 STAB1 STOM STX11 SULF1 TARM1 TBX3 TGFBI TGM1 TIMP1 TLR2 TMEM119 TNC TNF TNFAIP2 TNFRSF11B TNFRSF12A TNFRSF1B TNFRSF21 TNFRSF9 TNFSF11 TNFSF9 TNIP3 TPI1 TPM2 TREM1 TRIB1 TSKU TSPAN4 TUBB6 TXNRD1 UPP1 VILL VNN1 VWF ZC3H12A ZSWIM4

Column: ppat.1013563.s012.xlsx-Table1-TMEM52B
Genes (256): ABHD1 ABLIM1 ADAMTS8 ADAT1 ADCYAP1 AFF3 ALDH1A1 ANKRD34A ANKRD63 ANO2 ARHGAP4 ARHGEF39 ARHGEF9 ARV1 ASB2 ASCL2 ASGR2 ASIC1 ASIC2 ASXL3 ATP2A3 BAIAP2L1 BAIAP2L2 BANF2 BANK1 BARHL1 BCL11A BLNK BPIFB6 BTLA CACNA1E CACNA1H CALCR CARD11 CARD6 CARNS1 CBLIF CCDC13 CCDC175 CCER2 CCL8 CCR6 CD19 CD2 CD22 CD28 CD37 CD5 CD79A CD79B CDC7 CHST3 CLEC3B CLEC9A CMYA5 CNTLN COL25A1 COL28A1 COL8A1 CR2 CSMD2 CTSW CX3CR1 CXCR3 CXCR5 CYB5R2 DIRAS1 DNAH8 DNASE1L3 DPP4 DTX1 DYDC2 EBF1 EFCAB10 ENTREP1 EOMES ERICH4 ESM1 EXD1 FBXL16 FCMR FCRL1 FCRLA FGD2 FGF1 FGF21 FGF4 FLT3 FRAS1 FRRS1L FSBP GCSAM GFRA2 GIMAP1 GIMAP4 GIMAP6 GIMAP7 GIMAP8 GJA5 GLCCI1 GLS2 GOLGA7B GPR18 GRAP2 GUCY1A1 GZMA GZMK HAL HDHD3 HHIP HHLA1 HLF HPGDS HSPB9 HYAL3 HYKK IFI44L IGFLR1 IKZF3 IL9R IMMP2L INMT IRF4 ITGA4 ITGA8 ITLN1 JCHAIN KBTBD11 KBTBD13 KCNE2 KCNJ10 KCNK3 KCNMA1 KIF15 KIF18A KLRK1 KRT31 KYNU LAX1 LBH LCK LEF1 LMO1 LTA LTB LY6G5C LYPLAL1 MAP4K1 MEF2C METTL24 MID1 MPHOSPH9 MS4A1 MSH5 MYCL MYH2 MYMK MYO3B MYRF MZB1 NAA80 NCKAP5 NCOR2 NEIL2 NIBAN3 NKG7 NPNT NRCAM NSUN7 NTM NUP210 NXF2 NXF2B OLFM3 OTOF OTUD7A OTUD7B PAK5 PAX3 PAX5 PCDHAC2 PCNX2 PDCD4 PDE4C PDE7A PHKA2 PIANP PITPNM3 PLA2G2D PLN POU2AF1 PPP1R36 PRG2 PRKCB PRKCQ PRSS23 PSD PTGDS PTPRCAP RASGRP3 RBM20 RBPJL RBSN RGS21 RPS6KA5 RTKN2 SAMD3 SATB1 SCN2B SCN4B SEC14L3 SEPTIN1 SEPTIN6 SERPINA5 SFTPC SH2D1A SKAP1 SLC22A14 SLC24A3 SLC9A9 SLITRK3 SMCO3 SNX22 SPAG17 TAL2 TAS1R3 TBC1D10C TCF7 TESPA1 TEX13D THBS3 THEMIS TMEM114 TMEM200A TMTC1 TNFRSF13C TNFSF15 TOX TRAF3IP3 TRAT1 TTC32 TTLL9 TXNDC2 TYR UBASH3A ULK2 UNC80 UPB1 UPK1B VPS13A VSNL1 VWA2 WASF3 WDFY4 XCR1 ZGRF1
